Gene lists read by software from the paper's tables and supplementary files (Rummagene). Names were converted to human gene symbols, whatever the organism studied; row order is not kept.

Genes (5): CORO6 DDR1 MSANTD3 PRR22 SCARB1
Column: brainsci-13-01564.nxml--Preservation_Z-Score
Caption: The function of each individual hub gene is summarized in Table A7, Table A8, **Table A9**  The top 10 hub genes in the blue module were identified through PPI networks and their functions obtained from the GeneCards database (www.genecards.org (accessed 23 August 2023)) [103]CREBBPEGFRCDK1ESR1SMAD3PTPN11H2AFXPLK1RXRAPRKCA

Genes (5): ATP5F1A CYC1 HSP90AA1 NEDD8 PSMA3
Column: brainsci-13-01564.nxml--Gene

Genes (10): CDK1 CREBBP EGFR ESR1 H2AX PLK1 PRKCA PTPN11 RXRA SMAD3
Column: brainsci-13-01564.nxml--Symbol

Paper: PMC10669457
